Source: Rummagene, which extracts columns of genes from supplementary tables. Genes are given as human symbols even where the study used another organism, and not in the table's order.

Genes (18): CDKN2A, PDHA1, ATP7B, DLST, SLC31A1, ATP7A, NLRP3, GLS, FDX1, GCSH, DLAT, DBT, DLD, LIPT1, MTF1, PDHB, LIAS, NFE2L2
Column: fimmu-13-1056932.pdf-3-id

Genes (19): ATP7A, DBT, PDHB, LIAS, LIPT1, LIPT2, SLC31A1, PDHA1, NFE2L2, GLS, NLRP3, FDX1, CDKN2A, DLD, GCSH, DLAT, ATP7B, DLST, MTF1
Column: Table_1.xlsx-Table_S2-Table_S2_A_total_of_19_recognized_cuproptosis-related_genes
Caption: 357 GC samples. The detailed clinicopathological information on these GC patients is presented in **Table S1**  Click here for additional data file

Genes (16): PDHB, PDHA1, LIPT1, ATP7B, GLS, NLRP3, MTF1, CDKN2A, LIAS, DLD, DLAT, SLC31A1, FDX1, DBT, NFE2L2, ATP7A
Column: Table_1.xlsx-Table_S4-Table_S4_Spearman_correlation_analysis_of_CRGs
Caption: 357 GC samples. The detailed clinicopathological information on these GC patients is presented in **Table S1**  Click here for additional data file

Genes (16): SLC31A1, LIAS, NLRP3, DLD, GLS, FDX1, LIPT1, MTF1, DBT, DLST, PDHB, DLAT, ATP7A, GCSH, CDKN2A, PDHA1
Column: Table_1.xlsx-Table_S4-Unnamed_1
Caption: 357 GC samples. The detailed clinicopathological information on these GC patients is presented in **Table S1**  Click here for additional data file

Genes (84): CHP2, THBS4, PLS1, KRT20, MAD2L1, MYH11, KRT17, GIPC2, BTNL8, OTC, TMEM45B, ASCL2, TAGLN, PIGR, GABRP, VIL1, SFRP2, CDH1, CLRN3, A1CF, ITPKA, REG1A, GATA4, CNN1, CYP2S1, SULT1B1, PKP2, CDX1, PLA2G2A, PANK1, DDC, DDAH1, KRT7, REEP6, CES2, MYO1A, GCNT1, PCK1, IHH, AGR3, MEP1A, RGMA, NAT2, COL8A1, CCL25, CDX2, UNC93A, PIP5K1B, ACTG2, RBP2, SI, CDH17, FLNC, GREM1, MUC17, HNF4G, MMP7, CLDN15, CASP5, TM4SF20, HSPB6, SLC27A2, DMBT1, DES, UGT8, KRT6A, HSPB7, MMP12, BTNL3, FDX1, GUCY2C, KRT6B, REG3A, CCL21, HMGCS2, AGMAT, GPA33, MFAP4, CCL19, ANXA13, RRM2, GGT6, CHRDL2, GPR160
Column: Table_1.xlsx-Table_S11-Table_S11_Differentially_expressed_genes_between_subtype_A_and_B
Caption: 357 GC samples. The detailed clinicopathological information on these GC patients is presented in **Table S1**  Click here for additional data file

Genes (32): MMP7, COL8A1, THBS4, ACTG2, PIP5K1B, SLC27A2, HSPB6, GREM1, RRM2, FDX1, HSPB7, SFRP2, HNF4G, MFAP4, KRT7, KRT17, RGMA, CASP5, MYH11, TMEM45B, FLNC, CHRDL2, PANK1, AGMAT, CDX2, ASCL2, GPA33, NAT2, CNN1, MMP12, TAGLN, DES
Column: Table_1.xlsx-Table_S13-Table_S13_The_list_of_prognosis_related_DEGs
Caption: 357 GC samples. The detailed clinicopathological information on these GC patients is presented in **Table S1**  Click here for additional data file

Paper: PMC9719959
